Paper: PMC9718204
Source: Rummagene, which extracts columns of genes from supplementary tables. Genes are given as human symbols even where the study used another organism, and not in the table's order.

Column: mmc1.docx-0-Table_S1_List_of_DEG_correlated_with_DDX43_in_the_Normal_group_1
Caption: Multimedia component 1
Genes (24): LRRC8C KCNAB1 CACNA1H NOTCH4 TWIST1 MARCKS PYGM FBXO45 TSPAN17 PAPPA2 TBX4 ARHGAP11A CIT TMEM196 ZFP69 SLC5A10 HSD11B1 PPP1R14C UCP2 ZNF681 ECT2 ABCA12 S1PR1 PMS2

Column: mmc1.docx-1-Table_S2_List_of_DEG_correlated_with_USP42_in_the_OA_group_1
Caption: Multimedia component 1
Genes (62): TLE2 SLC16A10 CISH SLC39A3 RARRES1 FN3K PLS1 PRMT2IP KBTBD6 ARHGEF5 TCEAL6 SSC5D ZNF878 KDM6B MIDN TBX5 ENO2 PWWP3B JMJD6 CLK3 CIMAP1B PRKD2 TSPYL2 RGS2 FBXO31 ATRNL1 IQCN SOX9 BTG1 FAM20A UBC RCBTB2 TRIB3 GEN1 NECAB3 GLB1 RAB3IL1 ANKRD65 GUCY2C C3orf52 MAGED1 RELA RBPMS2 SLC15A2 CHSY3 FOXP2 PDLIM4 PTK6 H3C1 ZFP69 CRIP1 DCXR BCOR EMC9 EIF4E2 PODNL1 STAC2 TMEM198 SOCS3 ABTB1 PLEKHG2 PCOLCE

Column: mmc1.docx-3-Table_S4_Genes_categorized_as_hub_and_hub_centrality_genes_double_function_or_as_hub_or_hub_centrality_unique_function_in_the_Normal_group
Caption: Multimedia component 1
Genes (263): CAPS CDHR4 MGAT4B MOGAT1 COL6A1 COL6A3 OSTC GCH1 RHOBTB3 CKB CSRNP1 H3C1 SLC38A5 KLB PTPRU GNG11 KDM6B TCEAL6 SOCS3 TIMP1 JMY SLC40A1 ZNF878 RAB3IL1 FBXO31 HOXA11 PDLIM7 BEX2 NECAB3 DCXR PROS1 PAXX NOVA1 EMC9 H1-2 CACNA1A PPIC PRXL2B SHISA3 MMP13 ABTB1 CYP27C1 SOX9 ZMAT3 GPRASP2 TMEM200B BTG1 ITGB3 WEE1 RWDD2A NFIL3 ENO2 RGS2 PODNL1 KDM3A CARD6 RIOK3 FUT4 TSPYL2 H3-3B FAM13A DDIT4L TNR ARRDC3 PELO HSBP1 CDK2AP1 EIF4E2 PRMT2IP RNF113A RBM43 AGPS SNX33 JUP ANKZF1 DYRK3 HSPA4L NINJ1 NRG2 ADSS1 MAFK SMLR1 JUND ISLR2 H1-4 RBPMS2 PSMB8 CDK2AP2 CLEC11A ABCA1 RPS6KA5 CIDEA UBTD1 ADHFE1 SYCP2L IFRD1 FOXC2 AQP3 NIP7 HMGCR BNIP3 LHFPL2 RAB31 APOD PLAAT3 ZC2HC1C EDEM3 HOXA13 CAPZB OTUB2 PER1 TNFRSF10D ZNF442 BTG2 L3MBTL4 AEBP1 TMED3 SBDS B3GALT6 TMEM14A MOAP1 PFKFB4 FZD5 RELA CAVIN3 H1-3 LDHD SSC5D RARA BEX5 ISLR TMSB10 DYNLT4 ZNF292 LCLAT1 TGIF1 NFKB2 NPFF PDE3B MTX1 SERPINA10 TAF9B PTP4A3 PDK1 MPZL2 CCL28 TMEM107 CRIP1 SULF1 H3C4 CEBPB SAMD9 VCAM1 RGS6 NT5DC2 EFNA1 PTPN22 CLK3 GPR146 NR1D1 RAPGEFL1 BCL6 MAFB PHLDB3 NME1 BCOR LRATD2 H2AC20 PLTP SMIM3 EI24 ENC1 TUBA1B SYT8 LONRF3 PLA2G2A SLC39A3 HES1 HSD11B2 SSX2IP TTC32 CMTM3 ERCC6L PCYOX1L HK2 TICAM1 TRAPPC1 PCDH12 PLS1 CTH PITX1 KCNK5 HERC5 GASK1B H2AC21 TNK1 ZNF81 PPME1 UPP1 UBC PPP1R3C EID2B PON2 JUN PLEKHS1 BAG3 CLDN5 SYTL1 CITED2 CISH CTIF NDUFB2 GPRC5C CAMK2N1 SLC38A3 ATOH8 SRM GPC5 CFAP96 UBALD2 C9orf72 KLF9 MPP2 FN3K LRRC61 SGCD PANX2 RASSF7 BLID HRCT1 PTGS2 PSRC1 FAT4 DSEL INHA RNMT STC2 KLF11 CALD1 NID2 CHML PFKFB3 PRKD2 RHOB ARPC5 PCNA MAGED1 PPP1R15B CDH11 EGLN3 OTUD1 PDLIM4 PLK3 GALNT1 NAGPA AVIL TMEM198 ODAD4 NKX3-2 IGFBP7 RYBP PIGA S100A10

Column: mmc1.docx-3-Table_S4_Genes_categorized_as_hub_and_hub_centrality_genes_double_function_or_as_hub_or_hub_centrality_unique_function_in_the_Normal_group_1
Caption: Multimedia component 1
Genes (25): PLK2 SLC35B2 LEPROTL1 GRIP2 NEXMIF ANKRD65 NXNL2 AKAP12 CEP55 PLIN2 SPRY4 ELL3 IRF1 MXI1 C4BPA PCOLCE ARHGEF5 NFKBIE TRIB1 ZBTB21 CHD5 ARHGAP28 ELN KBTBD11 TCF7

Column: mmc1.docx-3-Table_S4_Genes_categorized_as_hub_and_hub_centrality_genes_double_function_or_as_hub_or_hub_centrality_unique_function_in_the_Normal_group_2
Caption: Multimedia component 1
Genes (68): SLC51B NR4A1 SLC24A4 SLC25A33 RASSF4 LURAP1 ANKRD37 THRA KCNK17 GRIK5 AVPR1A MICAL2 CRTAC1 PTK6 SULT1C4 TAS1R1 ZFP3 ORAI3 C1orf226 TLE3 ZNG1F PDXP PNPLA7 BCKDHA SLCO2A1 VPS37B MICALL2 LZTS2 DHRS3 ITGB4 ZKSCAN1 DEPP1 FOXI2 RADIL RAB20 SREBF1 NRP2 SH3TC1 PHF3 PER2 CCNB1IP1 SLC47A1 PKDCC OGFR S1PR2 RXFP4 MIDEAS TBX4 IER3IP1 TFAP4 ATP6AP2 CDHR5 BEND6 SNAPC1 SFMBT2 HIP1R SH3BP5 GRIN2D IL6R SRGN ING1 XAB2 BTG3 SYNE3 BFSP1 ARL4C PNRC1 HYAL2

Column: mmc1.docx-4-Table_S5_Genes_categorized_as_hub_and_hub_centrality_genes_double_function_or_only_as_hub_or_hub_centrality_unique_function_in_the_OA_group
Caption: Multimedia component 1
Genes (331): S100A10 CHST2 UBALD2 ZKSCAN1 RTN4RL1 FOSL2 TRAPPC1 PIM2 ARHGDIB NDRG1 CSRNP1 PENK PIGA HSPA4L BCL6 SAP30 MIDN RHOBTB3 C9orf72 HSPA8 GLB1L3 GRPEL1 SGCD GAP43 PLAAT3 DIRAS3 ALDH3A2 ANKRD50 XAB2 IER5 CALCA DOLK ZNF395 HSBP1 EIF4E2 NR1D1 RASD1 DDIT4L FRK PALD1 ARHGAP28 ERRFI1 ZMAT3 ODAD4 ERCC6L PCDH12 CDC42EP4 SLC25A29 NOVA1 SNX33 TNK1 MYOC TSLP JMY TNC BLID CALD1 TIMP1 CFAP90 CD34 ACAD11 TTC32 MAFB COL6A3 SLC35B2 SRM TAF9B BEX2 STEAP3 IL6R JUND PCYOX1L SLC40A1 SH3BP5 H2AC20 RAB20 LNX1 OTUD1 SLC35B4 POU5F1 GMFG MOAP1 ATP6AP2 C14orf119 CKB VWA1 SAMD9 H3C1 PRH2 PLD1 GUCY2C CPNE2 ADAMTS5 NR4A1 MT1G FAT4 B3GALT6 ZBTB21 SERTAD1 ERN1 ZFP36 PEG10 ASPN UBC ATP2B3 USP2 FAM162A TMEM198 GPR161 HERPUD1 CDHR4 PKDCC RASSF7 CCNB1IP1 H3-3B SYT8 FAM13A CAVIN3 GADD45A RNF144B FOXD2 ENO2 KDM3A TM4SF1 EI24 PEDS1 CDK2AP1 HOXA13 RAB31 BTG1 ANKZF1 CFAP96 PCNA VLDLR CHML CARD6 CAPZB PTPN22 TMEM14A TAMALIN DDIT3 GYS1 FUCA1 SLC25A20 FUT4 AGPS ANKRD65 PLIN5 ZFP3 PELO ZC3H12A ARRDC3 RSPO2 BEX5 SBDS PPME1 VIPR1 GPR146 VPS37B NID2 SCRG1 ZKSCAN4 PSMB8 EGLN3 SYNE3 NDUFB2 SH3TC1 RASSF4 RPN2 RBPMS2 ARHGAP11A ARPC5 MIMS1 RIOK3 H3C4 RNF113A DYRK3 PODNL1 SERPINA10 GASK1B CDH11 PAXX TCEAL6 ZBTB39 TYROBP STMP1 MAFK IER3IP1 BTG3 CABP4 SLC51B IGFBP7 NRG2 UPP1 PER1 TMEM200B TBC1D2B CRIP1 STEAP1 OSTC SOCS3 CEBPB SKP2 CAMK2N1 PPP1R3C ARHGEF2 RAB3IL1 ITGB8 GLDN H1-4 NXN CEBPG PLD6 NRP2 DSEL ADHFE1 NME1 RNMT ISLR KRT18 ZNF442 GTF3C6 PER2 MYLIP GALNT1 NFIL3 CDK6 LUM MPP2 PDE2A WEE1 PTGS2 TNFRSF10D PDK1 GPX7 PPP1R15B PRXL2B SYTL1 HK2 LRRC61 C3orf52 ZNF292 PIM1 FAM43A INHA TMSB10 PON2 HOXA11 TSPYL2 RARA LTBP1 C12orf75 G0S2 PNRC1 GNG11 GRIN2D KLB ING1 SULT1C4 LCLAT1 BEND6 FOXA3 SMLR1 RYBP DYNLT4 SMIM3 SLC39A3 PITX1 SASH1 MGAT4B PPIC RGS2 PLTP RWDD2A JAK3 CISH CDK2AP2 DGKI RPS6KA5 MTX1 BNIP3 RNF157 ZNF81 OSR2 CCL28 H1-2 CKMT2 EDEM3 SRGN PLA2G2A PROS1 FAM171A1 BAG3 AQP3 SRPX PRDX1 RPS6KA4 BMAL1 NKX3-2 APOD RAPGEFL1 GARRE1 RGS19 GCH1 OTUB2 PFKFB4 SLC2A4 NPFF LRRC8C PHF3 H2AC21 PROX1 NFKB2 PRDM16 AVIL PLBD1 PANX2 HMGCR TNNI2 TMED3 ORAI3 PDXP SPRING1 EEPD1 EFNA1 DCXR TUBA1B TSKU LZTS2 GPRC5C NAGPA

Column: mmc1.docx-4-Table_S5_Genes_categorized_as_hub_and_hub_centrality_genes_double_function_or_only_as_hub_or_hub_centrality_unique_function_in_the_OA_group_1
Caption: Multimedia component 1
Genes (11): EGR1 CHPF2 MAP1B RAMP3 RXFP4 TIAM1 STRA6 RELT TGFBI IRF1 ANGPTL1

Column: mmc1.docx-4-Table_S5_Genes_categorized_as_hub_and_hub_centrality_genes_double_function_or_only_as_hub_or_hub_centrality_unique_function_in_the_OA_group_2
Caption: Multimedia component 1
Genes (75): STRA6 PTK6 RXFP4 SYT11 LPAR4 PPP4R4 DIRAS1 EGR1 PPP1R3G TMEM184A AOC2 ARSB ARHGEF5 TLE2 ATP8A1 FNBP1 FBXO45 ZNF331 SLC36A1 KIF21B CIMIP2A HYAL2 CHSY3 ITM2A SSX2IP SOX9 PWWP3B CMTM3 ANGPTL1 GPR153 AKNA CTHRC1 POGLUT2 REP15 KBTBD6 MON1A CAPS FBXO31 TMOD1 OGFR TAS2R14 PRMT2IP JUNB FHIP1A LEPROTL1 TIAM1 THBS3 NXNL2 FOXC2 SPAG4 FAABTP SLC16A10 OXNAD1 CHPF2 GAL3ST4 RAMP3 H1-10 CLSPN PDE3B RELT LURAP1 TLN2 IRF1 NECAB3 TFDP1 HSD11B1 IFRD1 PHLDB3 BCL3 CDKN1B MAP1B TUFT1 TLL1 UBTD1 TGFBI

Column: mmc1.docx-4-Table_S5_Genes_categorized_as_hub_and_hub_centrality_genes_double_function_or_only_as_hub_or_hub_centrality_unique_function_in_the_OA_group_3
Caption: Multimedia component 1
Genes (103): ZNF681 JUNB ZFP69 SLC36A1 PWWP3B FOXC2 CIMIP2A SOX9 FN3K TMEM184A PLEKHG2 THBS3 REEP3 PATL1 NINJ1 OGFR ARSB EMC9 RELA CLK3 AKNA SSC5D PPP1R3G GLB1 ITM2A SESN2 PDLIM4 GAL3ST4 SLC16A10 ENC1 TMEM107 SSX2IP LURAP1 EXTL2 FBXO45 PTK6 BCL3 CMTM3 ECM2 PRKD2 CDKN1B NECAB3 CAPS NIP7 ARPC1B IFRD1 SPAG4 KIF21B FBXO31 FAABTP H1-10 ENG PPP4R4 DIRAS1 HYAL2 OXNAD1 UBTD1 FNBP1 CHSY3 AOC2 S1PR2 ZNF331 FHIP1A TLN2 ABTB1 ARHGEF5 TLL1 TBX4 CTHRC1 LPAR4 TUFT1 CLSPN PRMT2IP C1R SREBF1 TLE2 TMOD1 KDM6B POGLUT2 NEFH HSD11B1 MON1A SLC6A8 TAS2R14 BCOR MIDEAS IQCN PHLDB3 GPR153 LEPROTL1 SYT11 PCOLCE TFDP1 MLXIP REP15 KBTBD6 FOXP2 NXNL2 GOLM1 PDE3B TLE3 ATP8A1 ANKRD37

Column: mmc1.docx-5-Table_S6_List_of_all_exclusive_and_or_shared_hub_and_hub_centrality_genes_between_the_Normal_and_OA_groups_without_redundancy
Caption: Multimedia component 1
Genes (107): MPZL2 EID2B HES1 FOXI2 MXI1 CEP55 CIDEA CTIF FZD5 AVPR1A ITGB4 CHD5 SLC47A1 TICAM1 TCF7 SLC25A33 MMP13 ISLR2 JUP DEPP1 GRIK5 TGIF1 SPRY4 SHISA3 ABCA1 KBTBD11 BFSP1 AEBP1 SYCP2L HRCT1 KCNK17 C1orf226 H1-3 ADSS1 LRATD2 RHOB ITGB3 PSRC1 MICAL2 COL6A1 CITED2 CLEC11A PTPRU CLDN5 HSD11B2 SLC38A5 SLC38A3 PLEKHS1 SFMBT2 CACNA1A MAGED1 ELL3 HIP1R C4BPA SNAPC1 RBM43 ARL4C PLK3 NFKBIE ZNG1F KLF11 GRIP2 NT5DC2 CRTAC1 TFAP4 THRA CDHR5 MOGAT1 PLK2 NEXMIF SULF1 SLC24A4 L3MBTL4 PLIN2 LONRF3 ZC2HC1C KCNK5 PFKFB3 STC2 GPC5 AKAP12 PNPLA7 TAS1R1 PDLIM7 ZNF878 BCKDHA SLCO2A1 GPRASP2 ATOH8 MICALL2 RADIL RGS6 JUN PLS1 LDHD BTG2 VCAM1 CYP27C1 DHRS3 PTP4A3 ELN TRIB1 KLF9 LHFPL2 TNR CTH HERC5

Column: mmc1.docx-5-Table_S6_List_of_all_exclusive_and_or_shared_hub_and_hub_centrality_genes_between_the_Normal_and_OA_groups_without_redundancy_1
Caption: Multimedia component 1
Genes (249): RELA OTUB2 HK2 SNX33 BLID NIP7 ORAI3 PDE3B INHA NFIL3 BEND6 NINJ1 H1-2 PIGA APOD SSX2IP GALNT1 PPP1R15B PODNL1 TNFRSF10D SOX9 PCNA IRF1 CMTM3 CAVIN3 TMED3 DYRK3 ENO2 H2AC20 CFAP96 TIMP1 LCLAT1 PDLIM4 TBX4 MOAP1 XAB2 CHML DYNLT4 MIDEAS SRGN GCH1 HOXA11 ANKZF1 ARHGAP28 KDM6B PTK6 MPP2 RNMT NRG2 CRIP1 PRKD2 BEX5 LURAP1 BCOR KLB SLC51B IER3IP1 IL6R AQP3 C9orf72 PFKFB4 SRM GRIN2D TNK1 VPS37B PDK1 NME1 NPFF SAMD9 JMY IFRD1 CAMK2N1 SMLR1 BEX2 TUBA1B H3C4 EDEM3 ABTB1 CAPZB UBALD2 PCDH12 SLC39A3 PRMT2IP TLE3 HSBP1 LZTS2 CALD1 PROS1 UPP1 RAPGEFL1 CDHR4 PNRC1 WEE1 TTC32 ZMAT3 CKB TMEM107 MTX1 TSPYL2 PLAAT3 SSC5D CISH PHLDB3 ZNF442 SYT8 CDK2AP1 ADHFE1 TMSB10 PER1 ODAD4 KDM3A OGFR S1PR2 PON2 SYNE3 ZBTB21 MAFB FOXC2 PANX2 HOXA13 LRRC61 BCL6 PDXP ZNF81 EIF4E2 ING1 NRP2 TRAPPC1 CARD6 RGS2 FUT4 CCL28 PSMB8 BTG1 SOCS3 FAT4 OSTC SBDS CCNB1IP1 RAB20 PLA2G2A TAF9B OTUD1 MGAT4B NDUFB2 NFKB2 SH3TC1 NR4A1 FN3K UBC NR1D1 PRXL2B SH3BP5 PITX1 SLC35B2 RYBP RNF113A TMEM200B ZNF292 ARRDC3 LEPROTL1 RARA PTGS2 BNIP3 ATP6AP2 CSRNP1 ENC1 PKDCC PCYOX1L COL6A3 SGCD H2AC21 ZKSCAN1 BTG3 PER2 PHF3 GPR146 SMIM3 TMEM198 NECAB3 SREBF1 B3GALT6 GASK1B SERPINA10 RPS6KA5 NOVA1 CAPS H3C1 FBXO31 NAGPA AVIL EFNA1 RIOK3 RHOBTB3 RAB31 HYAL2 RBPMS2 AGPS RWDD2A CDH11 JUND DDIT4L EMC9 DSEL PLTP EGLN3 IGFBP7 PCOLCE ERCC6L TMEM14A SYTL1 EI24 SULT1C4 ARHGEF5 CEBPB NID2 GNG11 PTPN22 NXNL2 RXFP4 PPIC RASSF7 CLK3 S100A10 ARPC5 ZFP3 HSPA4L PPME1 ANKRD65 DCXR ANKRD37 H1-4 ISLR PAXX RAB3IL1 PPP1R3C FAM13A PELO CDK2AP2 RASSF4 H3-3B HMGCR SLC40A1 GPRC5C NKX3-2 TCEAL6 BAG3 MAFK UBTD1

Column: mmc1.docx-5-Table_S6_List_of_all_exclusive_and_or_shared_hub_and_hub_centrality_genes_between_the_Normal_and_OA_groups_without_redundancy_2
Caption: Multimedia component 1
Genes (196): MLXIP TAMALIN TYROBP GMFG ARSB GAP43 RPS6KA4 CHSY3 PIM2 SPAG4 HERPUD1 ITGB8 ZNF681 THBS3 TSKU TFDP1 ANKRD50 TLE2 GAL3ST4 AOC2 PENK ENG ZBTB39 PPP1R3G DDIT3 TNC SCRG1 PLBD1 RASD1 FUCA1 CALCA PATL1 C1R ARHGEF2 GOLM1 DGKI FOXA3 RAMP3 RNF157 ARHGDIB ACAD11 ARHGAP11A H1-10 MYOC PRH2 OXNAD1 ECM2 TIAM1 C14orf119 SLC2A4 FHIP1A GLB1L3 PRDM16 ANGPTL1 ZFP36 FRK MYLIP LPAR4 PEG10 NEFH GLDN FAM162A PALD1 FOXD2 GRPEL1 FNBP1 MAP1B IER5 SKP2 PEDS1 ZNF395 ATP2B3 CHPF2 TLL1 CLSPN PLD6 GADD45A POGLUT2 ASPN PWWP3B HSPA8 STEAP1 STRA6 MON1A TNNI2 ALDH3A2 EXTL2 RPN2 RTN4RL1 ATP8A1 LRRC8C RNF144B DIRAS1 FAM43A NDRG1 KBTBD6 GYS1 FOXP2 MIMS1 TGFBI SLC25A29 CPNE2 REEP3 CDC42EP4 C3orf52 CDKN1B TSLP GTF3C6 DOLK BMAL1 GLB1 ARPC1B RELT SLC25A20 OSR2 PLIN5 TAS2R14 TLN2 DIRAS3 STEAP3 VIPR1 GARRE1 RGS19 TMOD1 PPP4R4 ERRFI1 SERTAD1 EEPD1 ITM2A KRT18 MIDN GPX7 FAABTP SASH1 SLC36A1 SPRING1 FOSL2 CABP4 ZFP69 GUCY2C NXN CHST2 CEBPG PLEKHG2 PLD1 ZC3H12A JUNB C12orf75 CDK6 PRDX1 RSPO2 SESN2 LUM FAM171A1 REP15 POU5F1 SAP30 CFAP90 JAK3 IQCN G0S2 GPR153 HSD11B1 LNX1 TMEM184A LTBP1 SLC35B4 ERN1 SLC16A10 CKMT2 KIF21B SLC6A8 VWA1 ADAMTS5 PROX1 TM4SF1 STMP1 CD34 USP2 FBXO45 CTHRC1 GPR161 MT1G TUFT1 TBC1D2B ZKSCAN4 AKNA BCL3 CIMIP2A PDE2A EGR1 PIM1 SRPX SYT11 VLDLR ZNF331

Column: mmc1.docx-12-Table_S13_List_of_hub_and_hub_centrality_genes_annotated_for_each_of_the_shared_key_biological_processes_through_functional_enrichment_analysis_using_STRING_v11_0
Caption: Multimedia component 1
Genes (107): TFAP4 SBDS NME1 BLID KLB PER1 KLF9 BTG2 ZMAT3 TICAM1 TIMP1 SREBF1 RHOB KLF11 NR4A1 CEBPB TNR PTK6 TNK1 IRF1 CHD5 RARA PTPN22 JUP CDH11 JUN NID2 PLTP LZTS2 ELN ATOH8 BEX2 PLA2G2A RBPMS2 HIP1R SOX9 FAT4 EGLN3 BTG3 PDLIM7 INHA TCF7 COL6A1 NRP2 DYRK3 UBC ITGB3 S1PR2 RYBP JMY HYAL2 PLK2 RELA CTH MAGED1 CARD6 BCL6 GRIK5 PTGS2 ELL3 BAG3 MMP13 AVPR1A IGFBP7 CITED2 PLK3 MOAP1 H3-3B FZD5 PKDCC SULF1 TMEM14A NR1D1 TRIB1 SOCS3 TAF9B FOXC2 BNIP3 APOD HES1 ING1 TNFRSF10D HMGCR SLC40A1 ABCA1 CIDEA PTPRU ARHGEF5 NFIL3 EFNA1 CLEC11A JUND PER2 NFKB2 IL6R MXI1 IER3IP1 SLC25A33 PRKD2 CAVIN3 NKX3-2 CAMK2N1 THRA BTG1 VCAM1 COL6A3 ITGB4

Column: mmc1.docx-12-Table_S13_List_of_hub_and_hub_centrality_genes_annotated_for_each_of_the_shared_key_biological_processes_through_functional_enrichment_analysis_using_STRING_v11_0_1
Caption: Multimedia component 1
Genes (126): SERTAD1 FRK RELT ZFP36 IGFBP7 BAG3 TNFRSF10D ERRFI1 CAVIN3 CEBPB EGLN3 NRP2 INHA FAT4 BMAL1 TNC RYBP MYOC JAK3 UBC CDH11 GADD45A KRT18 RNF144B RSPO2 FAM162A ENG IER5 PTPN22 PER2 ASPN PIM1 SBDS NME1 TLL1 JUNB HYAL2 TMEM14A NDRG1 ARHGEF2 BCL6 FOSL2 DYRK3 PLTP NFIL3 PIM2 TAF9B CAMK2N1 ARHGEF5 SRPX NR1D1 COL6A3 IER3IP1 ITGB8 ZMAT3 TUFT1 LZTS2 TFDP1 DDIT3 CDK6 H3-3B ZC3H12A PLA2G2A S1PR2 USP2 PROX1 BTG3 APOD STEAP3 RARA ERN1 BNIP3 OSR2 ING1 BTG1 NR4A1 CTHRC1 PLEKHG2 EGR1 ADAMTS5 TIAM1 SOCS3 HMGCR MT1G IRF1 NFKB2 VWA1 CDKN1B SKP2 PTGS2 G0S2 NKX3-2 PRKD2 SOX9 JMY BCL3 PTK6 KLB SREBF1 MOAP1 TSLP RBPMS2 SLC40A1 TNK1 LUM TGFBI EFNA1 BEX2 JUND TIMP1 ECM2 CARD6 NID2 CD34 FOXC2 VIPR1 PENK RELA GUCY2C BLID THBS3 IL6R HERPUD1 PKDCC PER1 FOXP2

Column: mmc1.docx-14-Table_S15_List_of_hub_and_hub_centrality_genes_annotated_in_more_than_one_different_key_biological_process_in_the_OA_group_4
Caption: Multimedia component 1
Genes (41): EGR1 TSLP CTHRC1 TFDP1 JUND TNFRSF10D SKP2 JUNB BCL3 SRPX RELT TIAM1 JAK3 ARHGEF2 ENG PRKD2 NME1 NR4A1 HMGCR BCL6 NRP2 CDKN1B PER2 FOXC2 INHA RARA TIMP1 SOX9 PIM2 ERN1 CEBPB EGLN3 ZFP36 BTG1 PIM1 TNC PTGS2 RELA PROX1 NDRG1 NR1D1
